Paper: PMC5684234
Source: Rummagene, which extracts columns of genes from supplementary tables. Genes are given as human symbols even where the study used another organism, and not in the table's order.

Column: 41598_2017_Article_14692.nxml--Upstream_Regulator
Caption: atherosclerosis was also confirmed in the crosstalk network (Fig. 4B ). Next, the top **2**  Top 20 upstream regulators and their downstream regulated targetsAPOEIL1BTNFLEPPPARGTGFB1IL6RELAIL17AEGR1VEGFATLR4FGF2F2TP53JUNMAPK14IL10LDLRPTGS2
Genes (20): APOE EGR1 F2 FGF2 IL10 IL17A IL1B IL6 JUN LDLR LEP MAPK14 PPARG PTGS2 RELA TGFB1 TLR4 TNF TP53 VEGFA

Column: 41598_2017_14692_MOESM1_ESM.docx-1-Symbol
Caption: common for both stroke (67.3%) and CAD (42.0%), which were listed in Supplementary Table **S2**  Supplementary dataset 1
Genes (68): ABCB1 ACE ACHE ACTA2 ADA ADIPOQ ALB APOA1 APOB APOE APP BDNF CASP3 CCL2 CD14 EDN1 EPO ESR1 F2 F3 FGF2 HIF1A HMGCR ICAM1 IL10 IL17A IL1B IL4 IL6 INS INSR ITGAV JUN LDLR LEP LPL LTA MAPK14 MAPT MMP12 MMP2 MMP3 MMP9 NOS3 NPPA NPPB OLR1 PARK7 PLAT PON1 PON2 PPARG PTGS1 PTGS2 RELA REN RETN SELE SELP SERPINE1 SOD1 TGFB1 THBD TLR4 TNF TP53 VCAM1 VEGFA
